Paper: PMC5421307
Gene lists read by software from the paper's tables and supplementary files (Rummagene). Names were converted to human gene symbols, whatever the organism studied; row order is not kept.

Column: fnins-11-00236.nxml--Gene
Caption: have taken the form of association studies that have revealed few borderline-significant results (Table **2**)  Genes screened in tinnitus candidate gene studiesCARDIOVASCULAR ASSOCIATED GENESACEADD1NEUROTROPHIC FACTORSBDNFGDNFPOTASSIUM RECYCLING PATHWAY GENESKCNE1KCNE3SLC12A2GABAB RECEPTOR SUBUNITKCTD12SEROTONIN RECEPTOR/TRANSPORTERHTR1ASLC6A4
Genes (10): ACE, ADD1, BDNF, GDNF, HTR1A, KCNE1, KCNE3, KCTD12, SLC12A2, SLC6A4

Column: fnins-11-00236.nxml--DFN_Locus
Genes (11): AIFM1, CEACAM16, COCH, DIABLO, GJB2, KCNQ4, MYO7A, OSBPL2, P2RX2, PRPS1, TMC1
